Paper: PMC12096316
Source: Rummagene, which extracts columns of genes from supplementary tables. Genes are given as human symbols even where the study used another organism, and not in the table's order.

Column: ALZ-21-e14621-s001.docx-0-ID
Genes (45): BACE1, CD40LG, PDGFRB, IL16, PDLIM5, TNF, CRP, CD63, NPY, ICAM1, IL6R, CXCL8, GFAP, MAPT, TREM2, NPTXR, CCL11, PGF, CCL4, TEK, VSNL1, IFNG, S100A12, CCL3, CCL2, S100B, NRGN, SQSTM1, IL5, PTN, REST, SLIT2, MME, VEGFD, BASP1, CRH, PARK7, NEFH, FABP3, FOLR1, SNAP25, SFRP1, AGRN, POSTN, SFTPD

Column: ALZ-21-e14621-s001.docx-1-ID
Genes (46): FOLR1, CRH, IL33, GDNF, AGRN, CCL13, TNF, MDH1, S100A12, IL17A, IGFBP7, NPTX1, ANXA5, NEFH, CCL3, S100B, IL5, IFNG, ICAM1, FLT1, PGK1, NPTXR, IL18, IL6R, YWHAZ, REST, BACE1, MME, FCN2, TARDBP, PDGFRB, FABP3, TREM1, CCL11, CRP, CCL4, CCL26, GFAP, SNAP25, TREM2, NPTX2, CSF2, NPY, IL16, PARK7, TEK

Column: ALZ-21-e14621-s001.docx-2-ID
Genes (45): SAA1, IFNG, CRP, IL6R, ENO2, SNCA, MDH1, NRGN, IL7, NEFH, SLIT2, RUVBL2, GOT1, CHIT1, YWHAZ, CST3, VSNL1, TIMP3, TARDBP, PSEN1, CD63, IL5, PRDX6, FABP3, PDGFRB, BASP1, PGF, SFRP1, SQSTM1, BACE1, CXCL10, NEFL, CHI3L1, SOD1, IL10, IL6, CCL3, PARK7, UCHL1, MAPT, CD40LG, YWHAG, IL4, CALB2, PGK1

Column: ALZ-21-e14621-s001.docx-3-ID
Genes (44): CD40LG, PARK7, GFAP, CCL2, CCL11, IL16, CXCL10, CCL3, ANXA5, TNF, IL4, IL6, SAA1, SQSTM1, NPTX1, IL15, FOLR1, CCL4, IL18, SOD1, FGF2, CRP, CX3CL1, VCAM1, CXCL1, SFTPD, IGFBP7, IL33, FCN2, FABP3, REST, VEGFA, SFRP1, AGRN, TARDBP, CSF2, TIMP3, IGF1, KLK6, VSNL1, NRGN, PSEN1, SNCA, IL9

Column: ALZ-21-e14621-s001.docx-4-ID
Genes (43): GFAP, IL6, IL33, IL1B, MAPT, TEK, IL18, VGF, CCL11, FABP3, CCL26, MME, MDH1, ACHE, KLK6, CX3CL1, PGK1, FGF2, NEFL, ARSA, SNAP25, CNTN2, HBA1, VSNL1, BACE1, PDLIM5, SQSTM1, YWHAZ, PARK7, SNCA, VEGFA, VEGFD, NGF, PRDX6, VCAM1, GDF15, CRP, S100A12, FCN2, SMOC1, BASP1, FLT1, ENO2

Column: ALZ-21-e14621-s001.docx-5-ID
Genes (47): AGRN, PDGFRB, IGF1, NEFL, PSEN1, TNF, MDH1, TAFA5, IL1B, NPTX2, SLIT2, MAPT, CX3CL1, TARDBP, TEK, IL10, SNCA, CCL2, BACE1, HBA1, NCAM1, ACHE, REST, IL18, GOT1, SQSTM1, CCL3, PRDX6, KDR, IL6, CSF2, ENO2, NGF, BASP1, IGFBP7, CCL22, CHI3L1, PGF, VEGFA, FGF2, NRGN, IL33, FLT1, CST3, SOD1, ICAM1, POSTN

Column: ALZ-21-e14621-s001.docx-6-Target; ALZ-21-e14621-s001.docx-8-Target
Genes (104): ENO2, FCN2, MME, CRP, CHIT1, CD40LG, IGFBP7, HBA1, CCL22, MAPT, PARK7, MSLN, VSNL1, CCL2, BASP1, KDR, IL33, SFTPD, PTN, IL10, IL16, GOT1, TAFA5, CXCL8, CRH, IL7, ICAM1, IL4, PGK1, SOD1, CALB2, CXCL10, PRDX6, IL17A, CCL26, PGF, NPTX1, CCL3, CNTN2, SFRP1, CCL11, NPTX2, SNAP25, CD63, POSTN, SLIT2, CCL13, VEGFA, VEGFD, SNCA, NPY, FLT1, TNF, FGF2, TARDBP, CSF2, GFAP, SAA1, REST, ACHE, IL13, IL5, IL15, CST3, CX3CL1, S100A12, GDNF, CCL17, PDGFRB, NEFL, UCHL1, FOLR1, KLK6, YWHAZ, IL6R, TIMP3, NRGN, IL18, CHI3L1, NPTXR, MDH1, TREM2, IL2, NGF, NEFH, ANXA5, CXCL1, IGF1, IFNG, IL9, TEK, S100B, RUVBL2, TREM1, PDLIM5, FABP3, IL6, IL1B, VCAM1, AGRN, CCL4, PSEN1, BACE1, SQSTM1

Column: ALZ-21-e14621-s001.docx-7-Target
Genes (107): PDLIM5, SQSTM1, CD63, CCL11, SFTPD, SLIT2, ICAM1, CXCL1, CD40LG, CSF2, CCL4, YWHAZ, KLK6, PSEN1, PDGFRB, IL10, GDNF, PGK1, MSLN, IL9, VEGFA, FCN2, NPTX2, YWHAG, IL1B, VCAM1, IL18, CCL3, MAPT, GOT1, CCL2, CRP, SFRP1, POSTN, IL2, IGF1, CXCL10, BASP1, TNF, CXCL8, HBA1, IFNG, CALB2, BDNF, IL4, IL17A, IL13, ENO2, PARK7, NPY, ANXA5, KDR, CX3CL1, PTN, NEFH, VSNL1, SNAP25, CCL22, AGRN, NCAM1, CHIT1, CCL26, VEGFD, IL6R, S100B, FLT1, GFAP, PGF, MDH1, SNCA, TARDBP, FABP3, CNTN2, IL16, CHI3L1, TREM1, S100A12, CST3, FGF2, TAFA5, SOD1, NRGN, ACHE, IGFBP7, PRDX6, REST, IL15, UCHL1, IL6, NPTX1, CRH, NPTXR, FOLR1, IL33, SAA1, CCL13, TREM2, IL7, NEFL, IL5, CCL17, NGF, BACE1, TIMP3, RUVBL2, TEK, MME
